Paper: PMC12332938
Gene lists read by software from the paper's tables and supplementary files (Rummagene). Names were converted to human gene symbols, whatever the organism studied; row order is not kept.

Column: mmc1.docx-0-Gene
Genes (14): TRAF4, ANGPTL4, SESN2, CYP8B1, TLR4, GAPDH, FASN, MUC2, FABP1, TJP1, CPT1B, IL6, PLIN1, CHEK1
